Paper: PMC9241446 (part 44 of 50)
Source: Rummagene, which extracts columns of genes from supplementary tables. Genes are given as human symbols even where the study used another organism, and not in the table's order.

Column: DataSheet_1.xlsx-Supplementary_file_1-Unnamed_423
Caption: R-packages limma (28) and clusterProfiler (29) respectively. The gene set libraries for GSEA ( **Supplementary File 1**)  Gene set library for GSEA  Click here for additional data file
Genes (34): HNF1A, LGALS9, CRISP3, INS, SOD1, AGER, ERBB3, ERN1, ARHGEF12, DSCAM, NEUROG3, WNT11, SELL, POU2F2, TFAP2A, ZNF701, HMGA2, IL2, IRF4, ATF7IP, PDPN, AFAP1L2, ITPKC, IL18, SMIM22, CNTF, ESR1, SOX11, ARID4A, YES1, ABCF1, IGSF1, KLHL38, TAF7

Column: DataSheet_1.xlsx-Supplementary_file_1-Unnamed_424
Caption: R-packages limma (28) and clusterProfiler (29) respectively. The gene set libraries for GSEA ( **Supplementary File 1**)  Gene set library for GSEA  Click here for additional data file
Genes (36): AHI1, RPL11, TYMS, GREM1, IGF1R, MAPK3, SMAD3, SNCA, ZFHX3, INSR, PRTN3, ZFAND4, IRF8, VSX1, MANBA, ZNF383, TAF4, TYK2, RPS4X, ATP6V1D, PIK3R1, H2AC4, SOX7, ERN2, YAP1, ERBB4, CASP8, PTH, EED, MYOD1, POU3F3, PCDHGA1, APBB2, DKK3, CCND2, JAK1

Column: DataSheet_1.xlsx-Supplementary_file_1-Unnamed_425
Caption: R-packages limma (28) and clusterProfiler (29) respectively. The gene set libraries for GSEA ( **Supplementary File 1**)  Gene set library for GSEA  Click here for additional data file
Genes (36): JSRP1, OSMR, DDX60, AKR1B1, UFM1, IRAK2, LOXL2, CD86, ARHGEF11, CASP9, IFNK, GPATCH3, PDIA6, ZFPL1, TNFSF4, PDE8A, KLHL33, RCOR3, VCP, ZBED6, GATA3, WNT2, VCL, EGR4, TAF2, NR1D1, TCF7L2, ESR2, HSF1, ECD, RBAK, MT3, UBE2S, IL4, UFL1, MAPK1

Column: DataSheet_1.xlsx-Supplementary_file_1-Unnamed_426
Caption: R-packages limma (28) and clusterProfiler (29) respectively. The gene set libraries for GSEA ( **Supplementary File 1**)  Gene set library for GSEA  Click here for additional data file
Genes (34): NUP133, CPEB3, UBE3A, JTB, CRISP3, C5AR1, CCNQ, RELA, RNF6, SMAD2, MELTF, VAV1, XBP1, H2AC6, CKAP4, LDB2, LOXL3, NCBP2, SBK2, NFKBIA, PRPH, PRKCB, MAGED1, SOX8, MKNK1, CCND1, SCN5A, N4BP2L2, PICALM, CHI3L1, SPEN, DACT1, OR7D2, TMEM101

Column: DataSheet_1.xlsx-Supplementary_file_1-Unnamed_427
Caption: R-packages limma (28) and clusterProfiler (29) respectively. The gene set libraries for GSEA ( **Supplementary File 1**)  Gene set library for GSEA  Click here for additional data file
Genes (35): COPB1, PAF1, MNT, PLA2G1B, IRAK1, LGI1, SMAD4, JUN, XRCC5, ARHGAP35, SMAD3, PROC, CREB1, ZNF157, RNF4, MYDGF, PTK2B, CXCL8, RASA1, UBE2M, KCTD1, VEGFA, ATP6V1D, GOLPH3, NCBP1, IRAK3, HMGA1, NR1D2, WWTR1, RPS13, KLHL34, TH, PRKN, FTMT, HDAC10

Column: DataSheet_1.xlsx-Supplementary_file_1-Unnamed_428
Caption: R-packages limma (28) and clusterProfiler (29) respectively. The gene set libraries for GSEA ( **Supplementary File 1**)  Gene set library for GSEA  Click here for additional data file
Genes (32): CRTC3, XRCC6, CUX2, CTR9, LDB1, HCFC1, SLC2A3, ATOH8, PATZ1, IL1A, SMAD4, ETV7, THAP7, RCOR2, GSK3B, BMP4, TIMM8A, VCP, MYB, CAT, CALCR, RAF1, MDFIC, RNF2, CASP3, WNT3A, INSR, YY1AP1, KALRN, UBE3B, GRK5, S1PR2

Column: DataSheet_1.xlsx-Supplementary_file_1-Unnamed_429
Caption: R-packages limma (28) and clusterProfiler (29) respectively. The gene set libraries for GSEA ( **Supplementary File 1**)  Gene set library for GSEA  Click here for additional data file
Genes (33): BASP1, NR3C1, KANK1, INHBA, TCF7L1, RB1, GSK3A, LOX, ERCC5, JMJD1C, UBE2N, CUX1, MKNK2, LTA, RCOR1, REST, IL7, IRF1, CRTC1, HCFC2, UBC, CREB3L2, TP63, C5AR1, ROMO1, IL1B, RFXAP, ACVR2B, TNFSF13, KLHL35, BCL11B, PSEN1, HGF

Column: DataSheet_1.xlsx-Supplementary_file_1-Unnamed_430
Caption: R-packages limma (28) and clusterProfiler (29) respectively. The gene set libraries for GSEA ( **Supplementary File 1**)  Gene set library for GSEA  Click here for additional data file
Genes (32): NUP85, IL6, ZNF154, TBX22, UBB, COPB1, PLAU, CLK4, MEIS2, BST2, ERBB2, FGF20, EP300, UBA3, ZIC3, BCL11A, PCDHGC5, ESR1, TDRD9, CCL3L1, SCAND3, MPI, CRTC2, NLK, CRY2, PPBP, KANK4, REST, FGF10, CCR1, ASB12, FOSL2

Column: DataSheet_1.xlsx-Supplementary_file_1-Unnamed_431
Caption: R-packages limma (28) and clusterProfiler (29) respectively. The gene set libraries for GSEA ( **Supplementary File 1**)  Gene set library for GSEA  Click here for additional data file
Genes (33): ZNF587B, UBD, AURKA, FOSL1, CASK, CEACAM1, OR2H2, RPL10, MYC, ERCC3, PCDHGC4, ESR2, ELF5, TBX21, SOX4, SLC2A3, NKX2-8, NPR2, SUFU, MFGE8, SRP14, CRY1, TAPBP, TMIGD1, TCF4, KAT6A, UBE3C, IRAK1, IGF1, CD81, CAPN1, IGF2, FOXE3

Column: DataSheet_1.xlsx-Supplementary_file_1-Unnamed_432
Caption: R-packages limma (28) and clusterProfiler (29) respectively. The gene set libraries for GSEA ( **Supplementary File 1**)  Gene set library for GSEA  Click here for additional data file
Genes (30): KBTBD2, SLC2A5, ALOX15, ZBED8, ZHX3, TSPAN7, ASB14, DDIT3, TFAP2B, CD80, SOX1, S100B, KLHL36, FGF18, NKX2-1, FBN1, PCGF5, PSEN1, GRK7, PTK6, THRAP3, RPRD1B, TCF3, CLK3, PUM3, SMAD6, ZNF37A, CAPN3, HNRNPU, PMAIP1

Column: DataSheet_1.xlsx-Supplementary_file_1-Unnamed_433
Caption: R-packages limma (28) and clusterProfiler (29) respectively. The gene set libraries for GSEA ( **Supplementary File 1**)  Gene set library for GSEA  Click here for additional data file
Genes (31): PRDM2, CD27, FOXD1, FEV, S1PR3, ZNHIT3, FGF17, TAF7, CCDC88A, CNN2, TAF9, CLK2, ASB15, PSMD10, CXCL2, EOMES, IGF2, ASCL2, MATN3, TBX20, CAV2, SF3B1, KLHL30, RPL23, PLAU, FOXE1, CREB5, ESR2, CAMK1D, PRKCQ, TSHR

Column: DataSheet_1.xlsx-Supplementary_file_1-Unnamed_434
Caption: R-packages limma (28) and clusterProfiler (29) respectively. The gene set libraries for GSEA ( **Supplementary File 1**)  Gene set library for GSEA  Click here for additional data file
Genes (29): TFF2, ATAD2B, HGS, DMAP1, CDK11B, ASB12, CXCL1, NKX2-5, ZBTB2, SRP14, CBFA2T3, ADGRG3, SOX15, BACH1, ZNF816, CYP26C1, DDX3X, ZNF808, CALCA, IRF3, USP47, TFAP2C, CLK1, TSC22D4, PFDN5, CAV1, FGF16, KLHL31, DDX5

Column: DataSheet_1.xlsx-Supplementary_file_1-Unnamed_435
Caption: R-packages limma (28) and clusterProfiler (29) respectively. The gene set libraries for GSEA ( **Supplementary File 1**)  Gene set library for GSEA  Click here for additional data file
Genes (30): ZHX1, ADGRB1, SPPL2C, ASB13, MSX2, WNT3A, IRAK4, RHOU, CTR9, SOX12, MMS19, ASCL1, RNF111, NUAK1, IRF9, CD27, SOX2, KLHL32, DDX20, TAF1L, TRIB3, SLC2A5, LRRTM1, BMP4, CDK11A, ALDH3B1, TMEM115, GSK3B, MLIP, ZNF813

Column: DataSheet_1.xlsx-Supplementary_file_1-Unnamed_436
Caption: R-packages limma (28) and clusterProfiler (29) respectively. The gene set libraries for GSEA ( **Supplementary File 1**)  Gene set library for GSEA  Click here for additional data file
Genes (31): DLG3, SPPL2B, ALDH1A2, ZHX2, ACTA2, ZBTB1, CNN2, PCNP, IGSF1, AVEN, SOX11, DAPK2, IRAK2, HGF, FANK1, GNB1, IRF7, SIRPA, TGFBR1, PSEN1, UBE2I, FZD2, DCAF1, KCNC1, INS, ASB18, RELB, ZP3, RUNX1T1, GDF9, IL18R1

Column: DataSheet_1.xlsx-Supplementary_file_1-Unnamed_437
Caption: R-packages limma (28) and clusterProfiler (29) respectively. The gene set libraries for GSEA ( **Supplementary File 1**)  Gene set library for GSEA  Click here for additional data file
Genes (32): DLG5, ALOX15B, RRP8, GH1, DCX, KCNC3, MED6, ACAA1, VSX1, SLC30A2, ZGPAT, CBL, NFE2, ASB11, GNB3, CLOCK, MYB, LRRTM4, CDX2, ADGRG3, HTRA2, ZNF805, LOXL1, VEGFA, DAPK1, ACTA1, YWHAE, IKZF1, ETS1, CD40, KDM5A, ATOH8

Column: DataSheet_1.xlsx-Supplementary_file_1-Unnamed_438
Caption: R-packages limma (28) and clusterProfiler (29) respectively. The gene set libraries for GSEA ( **Supplementary File 1**)  Gene set library for GSEA  Click here for additional data file
Genes (31): SPPL2A, LDB2, RBM45, HIVEP2, CAPRIN2, IRAK3, BMP2, OSR2, KCNH5, TFAP4, TNFAIP8, GCM2, HNRNPK, ALDH3B1, SRPK2, PHB2, OPRD1, TMEM129, IKZF2, PDPK1, ZSCAN10, USP47, WNT16, AURKC, GRM4, GRIP1, FZD1, POU3F2, GNB2, RBAK, ETS2

Column: DataSheet_1.xlsx-Supplementary_file_1-Unnamed_439
Caption: R-packages limma (28) and clusterProfiler (29) respectively. The gene set libraries for GSEA ( **Supplementary File 1**)  Gene set library for GSEA  Click here for additional data file
Genes (31): CAMK2D, RXRA, SIRPA, CLN3, DAPK3, BCL2A1, KCNIP1, MMP8, PTK2, POU3F3, CHRDL1, FZD4, FOXC1, ID1, ASB16, PMF1, MAGED1, IKZF3, OR1D2, DEAF1, HIVEP1, OSR1, SASH1, MXI1, DDAH1, IL6, ZNF174, IRAK1, ZSCAN21, CTBP2, SMAD2

Column: DataSheet_1.xlsx-Supplementary_file_1-Unnamed_440
Caption: R-packages limma (28) and clusterProfiler (29) respectively. The gene set libraries for GSEA ( **Supplementary File 1**)  Gene set library for GSEA  Click here for additional data file
Genes (32): ZFHX3, MYC, HIVEP3, POU4F1, ISG15, RXRB, KCNIP2, ACAA1, RTN4R, HSPA6, PKD1, BMP2, PSEN1, ACER3, SMAD4, CDH13, CDK12, DTX1, ZBTB5, SDCBP, VHL, LMTK2, LRRTM3, FGFR1, AGAP2, HDAC10, LOXL2, SFPQ, AFAP1L2, MAPT, THRA, CTBP1

Column: DataSheet_1.xlsx-Supplementary_file_1-Unnamed_441
Caption: R-packages limma (28) and clusterProfiler (29) respectively. The gene set libraries for GSEA ( **Supplementary File 1**)  Gene set library for GSEA  Click here for additional data file
Genes (31): FZD7, PCDHGB7, HSF1, CTR9, POU4F2, IRF2, TNFRSF11A, ID3, ASB17, KCNIP3, NKX2-1, NONO, BNIP2, IL6, ALOX12, LDB1, GDNF, BTC, GPER1, OXSR1, CCNB1IP1, GNB5, USP21, IKZF4, GGH, BCL10, TRPS1, KAT7, PSEN2, CHMP2A, CDK13

Column: DataSheet_1.xlsx-Supplementary_file_1-Unnamed_442
Caption: R-packages limma (28) and clusterProfiler (29) respectively. The gene set libraries for GSEA ( **Supplementary File 1**)  Gene set library for GSEA  Click here for additional data file
Genes (32): TCF7, JMJD1C, ACER2, MXD4, IKZF5, TAF1, PLAT, PTK2B, MKRN1, ARID5A, HSPA8, MTA3, ELK1, EHMT1, ID2, MMP8, HSF2, SOX6, MAOA, NR2C1, CARM1, KCNK1, CASP3, PCDHGB6, AURKB, TNIP2, HSPB1, MYOCD, FGF19, TBL1XR1, EHF, NR1D1

Column: DataSheet_1.xlsx-Supplementary_file_1-Unnamed_443
Caption: R-packages limma (28) and clusterProfiler (29) respectively. The gene set libraries for GSEA ( **Supplementary File 1**)  Gene set library for GSEA  Click here for additional data file
Genes (32): FGF10, CASP1, CD28, FGR, PKDCC, ARID5B, UBE2R2, LTBP1, ZMYND11, NR1D2, BNIP3, WNT11, NLK, HOXA7, EBI3, HSPA6, FGFR1, TIMM50, CIART, TBX21, RPAP1, CCDC88A, MAML3, USP22, KCNK10, PATZ1, EEF1D, CMTM6, ELK3, ZBTB4, PCDHGB5, GFI1B

Column: DataSheet_1.xlsx-Supplementary_file_1-Unnamed_444
Caption: R-packages limma (28) and clusterProfiler (29) respectively. The gene set libraries for GSEA ( **Supplementary File 1**)  Gene set library for GSEA  Click here for additional data file
Genes (31): MZF1, CCKBR, TERF2, PAK2, NCOA2, HOXB1, GGH, CSF2RA, CSNK1A1L, SOX4, HMGA2, RPAP2, MED12L, PRTN3, THOP1, DDX4, DIP2A, KCNMA1, ITGB1BP1, POU3F3, RPS6KA5, TNFRSF11B, HP1BP3, PCDHGB4, ERBB4, NKX2-5, ELK4, MMP9, CAPN3, ID4, PTGIS

Column: DataSheet_1.xlsx-Supplementary_file_1-Unnamed_445
Caption: R-packages limma (28) and clusterProfiler (29) respectively. The gene set libraries for GSEA ( **Supplementary File 1**)  Gene set library for GSEA  Click here for additional data file
Genes (32): GRK5, KCNN2, PAK1, CX3CL1, BNIP1, SHOX, ZNF148, SIX3, DAPK1, AFF4, AXIN1, NUPR2, CAPRIN1, CSF2RB, RHOXF1, DEPDC1, HSPA8, BRIP1, UBA1, SIRPG, WNK2, CAMK2A, FGFR4, NUP62, SBK1, MAML2, SOX1, HCFC1, ADA2, IZUMO2, GNB4, CHI3L1

Column: DataSheet_1.xlsx-Supplementary_file_1-Unnamed_446
Caption: R-packages limma (28) and clusterProfiler (29) respectively. The gene set libraries for GSEA ( **Supplementary File 1**)  Gene set library for GSEA  Click here for additional data file
Genes (32): TTF1, ZAP70, ZNF91, MAN2B1, IFT57, CDK5RAP2, CSNK2B, KCNS1, MCIDAS, SOCS3, PPID, ASB10, HMX1, NR2C2, SAE1, PRR16, PCDHGB3, ZNHIT3, FGFR3, CMTM6, TERF2IP, TSC22D3, SERPINE1, ERBB2, TAF9B, SREBF1, HTRA2, DDX3X, FGFR4, SIX4, MT3, DAPK3

Column: DataSheet_1.xlsx-Supplementary_file_1-Unnamed_447
Caption: R-packages limma (28) and clusterProfiler (29) respectively. The gene set libraries for GSEA ( **Supplementary File 1**)  Gene set library for GSEA  Click here for additional data file
Genes (31): DUOX1, IRAK4, ARHGEF11, GCLC, VCP, KCNS3, MAML1, TGM1, CRMP1, ZNF808, TFAP2A, ZIC2, JADE1, RHOH, RTN4, UNC13B, RPS6KB2, ASB11, CALR, MMP9, IRAK1, FGFR2, FGFR3, HMGA1, YWHAZ, MS4A3, PCSK2, CGA, GRAP, ELANE, GSK3B

Column: DataSheet_1.xlsx-Supplementary_file_1-Unnamed_448
Caption: R-packages limma (28) and clusterProfiler (29) respectively. The gene set libraries for GSEA ( **Supplementary File 1**)  Gene set library for GSEA  Click here for additional data file
Genes (31): ERBB3, SOX2, TFEB, DCN, BATF3, HNRNPU, UBC, ALX1, KCTD1, DUOX2, GSK3A, GPC3, DOCK2, BTK, TGFBR1, MMP9, DCTN1, IL7R, ZBED3, KLHL15, PDS5B, MMS19, RPS6KB1, CXCL9, ADA2, UTP15, PRELID1, ACVRL1, FGFR2, ZNF93, RELA

Column: DataSheet_1.xlsx-Supplementary_file_1-Unnamed_449
Caption: R-packages limma (28) and clusterProfiler (29) respectively. The gene set libraries for GSEA ( **Supplementary File 1**)  Gene set library for GSEA  Click here for additional data file
Genes (30): OPRD1, ZNF367, ADA2, DDX3Y, IL7R, KCTD17, RPL5, TNFSF11, CASP2, BMP7, MLF1, ILK, COX17, RAX, UBB, SREBF2, PRKN, PCSK6, SOCS4, JUND, CHI3L1, GREM2, SPDYA, PKD2, KLHL17, PSPC1, ETS1, WDR73, PEAK1, MORC3

Column: DataSheet_1.xlsx-Supplementary_file_1-Unnamed_450
Caption: R-packages limma (28) and clusterProfiler (29) respectively. The gene set libraries for GSEA ( **Supplementary File 1**)  Gene set library for GSEA  Click here for additional data file
Genes (32): DCAF6, ZNF805, SOCS1, EPC1, MAN2B1, WNT2B, PIK3R5, CITED1, DNM2, KCTD7, FANK1, FGF23, POU3F1, SCRIB, PPP1R9B, IL6, CASP3, MLF2, GRB2, PCSK4, RHOXF2, PHF12, MDFIC, SIRPG, NPPA, KLHL18, POMC, PSMD11, CLN8, PLK1, KDM1A, CRY1

Column: DataSheet_1.xlsx-Supplementary_file_1-Unnamed_451
Caption: R-packages limma (28) and clusterProfiler (29) respectively. The gene set libraries for GSEA ( **Supplementary File 1**)  Gene set library for GSEA  Click here for additional data file
Genes (32): CRIPTO, MINK1, DUX4, TGFBRAP1, HTRA2, B4GALT1, WNT1, RIGI, HIVEP2, SYMPK, CAMK1G, LRRFIP1, TGM5, NFATC3, IL4, ZNF382, CHD5, CITED2, HOXD3, RBMX, GABPB1, SLC2A1, KLHL11, PRDM5, MS4A3, DKK1, EPC2, MAN2B1, ACAN, SOCS2, KCTD8, NME2

Column: DataSheet_1.xlsx-Supplementary_file_1-Unnamed_452
Caption: R-packages limma (28) and clusterProfiler (29) respectively. The gene set libraries for GSEA ( **Supplementary File 1**)  Gene set library for GSEA  Click here for additional data file
Genes (28): PSMD13, ZNF140, TGM3, CALCA, CLN5, PIDD1, AUTS2, HMGB1, RAP1B, CAMK2D, PLPP1, DOCK2, BCL10, NFATC2, SIGIRR, TMPRSS6, SUPT3H, DOLK, NR4A1, USP17L2, HIVEP1, DDX46, ETS1, KDM7A, MS4A3, IRF1, KLHL12, PRDM1

Column: DataSheet_1.xlsx-Supplementary_file_1-Unnamed_453
Caption: R-packages limma (28) and clusterProfiler (29) respectively. The gene set libraries for GSEA ( **Supplementary File 1**)  Gene set library for GSEA  Click here for additional data file
Genes (32): SUV39H2, ELF1, KIF3A, CHD7, RNF4, PLK3, DOCK2, WDR43, PDS5A, UVSSA, CD36, RELB, ISG15, PTGFR, RASGRP3, USP10, HIVEP3, USP15, USP25, HNRNPK, PIK3R2, TCFL5, DDX3X, PCID2, CHI3L1, NR5A2, RPS6KA6, APOE, NFATC1, BRINP1, DNPH1, IGBP1

Column: DataSheet_1.xlsx-Supplementary_file_1-Unnamed_454
Caption: R-packages limma (28) and clusterProfiler (29) respectively. The gene set libraries for GSEA ( **Supplementary File 1**)  Gene set library for GSEA  Click here for additional data file
Genes (31): TBP, DARS1, LAMA5, CHI3L1, PSMD12, PSMD11, YME1L1, HMGB3, ASCL1, KDM2B, IGF1R, TOX4, BMP4, SUV39H1, CSF2RA, CCR5, ELK1, KLHL13, NR1D1, POU6F2, PKD1, CREBZF, KAT7, LOXL2, BEX4, RPS6KA3, SSH1, KIFC2, INHBA, PODXL, ZBED1

Column: DataSheet_1.xlsx-Supplementary_file_1-Unnamed_455
Caption: R-packages limma (28) and clusterProfiler (29) respectively. The gene set libraries for GSEA ( **Supplementary File 1**)  Gene set library for GSEA  Click here for additional data file
Genes (31): ZEB1, DEAF1, SOCS5, LTK, SOX6, ELF2, BAP1, YBX3, HMGB4, POU1F1, NR1D2, LMTK2, STC2, NPPB, PSMD14, PSMD11, KLHL14, KLC2, CASP8, HIF1A, TEK, CSF2RB, TGM1, TOX3, AURKB, ZBED6, B4GALT1, PCDHGC3, POU3F3, CREB3L4, SSH2

Column: DataSheet_1.xlsx-Supplementary_file_1-Unnamed_456
Caption: R-packages limma (28) and clusterProfiler (29) respectively. The gene set libraries for GSEA ( **Supplementary File 1**)  Gene set library for GSEA  Click here for additional data file
Genes (31): B4GALT1, CAMK2A, KLHL10, RASGRP2, THAP11, TNFAIP6, TAF6L, PATZ1, HMGB1, KLF9, ZBED5, MYB, ZXDA, PROC, PLAUR, TAF15, PTPRK, BPNT1, WNT11, PSMD13, TOX2, CHMP1A, SUPT5H, ZNF8, MMP1, ELF3, HSPA1A, SOCS6, TNFRSF6B, CALCR, CBL

Column: DataSheet_1.xlsx-Supplementary_file_1-Unnamed_457
Caption: R-packages limma (28) and clusterProfiler (29) respectively. The gene set libraries for GSEA ( **Supplementary File 1**)  Gene set library for GSEA  Click here for additional data file
Genes (32): IGF1R, FLOT1, SHARPIN, DDX3X, PSMD13, ARHGAP35, YWHAZ, CREB3, NRCAM, NCOA2, BMP2, KDM4A, TMEM109, MOSPD2, HSPA1B, ZMIZ1, KAT2A, TXK, CREB1, IL33, HMGB2, STAT5A, SCN4B, BRCA1, HCFC1, ZNF780B, MMP2, SOX18, VCPIP1, IL36R, TAF13, CAMK2B

Column: DataSheet_1.xlsx-Supplementary_file_1-Unnamed_458
Caption: R-packages limma (28) and clusterProfiler (29) respectively. The gene set libraries for GSEA ( **Supplementary File 1**)  Gene set library for GSEA  Click here for additional data file
Genes (32): RXRA, PSMD12, UTP20, PICALM, CHD3, ZBED4, TUBB3, IFIT3, SOD1, IZUMO2, ZMIZ2, IL34, ZXDC, HMGB1, IL6R, POU2F1, IL6, CALR, STT3B, MAPK8, ERBB4, LAMB2, DDX3X, ANKLE2, ACVR1C, CAMK2G, MTF1, PDZD4, RASGRP4, HCFC2, BMI1, TAF11

Column: DataSheet_1.xlsx-Supplementary_file_1-Unnamed_459
Caption: R-packages limma (28) and clusterProfiler (29) respectively. The gene set libraries for GSEA ( **Supplementary File 1**)  Gene set library for GSEA  Click here for additional data file
Genes (29): CD3E, SOX4, AFF2, TNIP1, CREB3L3, THPO, RASGRP1, CXCL1, TSC22D3, CREB1, UBC, ZNF780A, IL31, SOD2, TP63, VDR, RPL10, TAF12, PSMD14, SOX17, MTF2, UBA3, RIPPLY2, HSF1, ACVR1B, ELF4, PRODH, PSMD12, ADGRG1

Column: DataSheet_1.xlsx-Supplementary_file_1-Unnamed_460
Caption: R-packages limma (28) and clusterProfiler (29) respectively. The gene set libraries for GSEA ( **Supplementary File 1**)  Gene set library for GSEA  Click here for additional data file
Genes (28): RHOH, PMAIP1, CCND1, AGPAT2, WNT6, MYC, ERBB2, RPS6KA5, LIMD1, PSMD14, RARA, NCOA2, GREM1, ZNF875, CYP27B1, PDX1, TNFAIP6, NUGGC, ARID2, IL32, FGF10, RPS3A, UBB, CBX5, RIPPLY1, IRF4, STT3A, NUP62

Column: DataSheet_1.xlsx-Supplementary_file_1-Unnamed_461
Caption: R-packages limma (28) and clusterProfiler (29) respectively. The gene set libraries for GSEA ( **Supplementary File 1**)  Gene set library for GSEA  Click here for additional data file
Genes (29): FXR2, TAF10, LAMB1, THRAP3, IRAK1, PHF19, TBX22, CDK5RAP2, ASCL1, CBX4, VDR, RPS6KA4, TNFAIP6, NKX2-1, UFM1, UBD, TFEB, ACVRL1, MFGE8, MOSPD2, PLD1, KDM4C, TAF4B, IL11, LAMB3, RIPPLY3, IL37, GPER1, PKHD1

Column: DataSheet_1.xlsx-Supplementary_file_1-Unnamed_462
Caption: R-packages limma (28) and clusterProfiler (29) respectively. The gene set libraries for GSEA ( **Supplementary File 1**)  Gene set library for GSEA  Click here for additional data file
Genes (28): TCL1A, SYK, WNT3, MLF1, MYC, TCF4, TBX21, NCOA3, ADA2, RAG1, MYCBP, IRF6, HOXA1, MOSPD2, CAV3, SBNO2, GOLPH3, FBN1, MAPK9, SMURF2, MYBL1, ZNF358, ERBB3, HK3, HMGB1, MSN, SSRP1, MMP2

Column: DataSheet_1.xlsx-Supplementary_file_1-Unnamed_463
Caption: R-packages limma (28) and clusterProfiler (29) respectively. The gene set libraries for GSEA ( **Supplementary File 1**)  Gene set library for GSEA  Click here for additional data file
Genes (28): FOXD4, TCF3, FXR1, SMURF2, GPER1, CAT, TBX20, MYOCD, GAS6, IRF7, MYBL2, CXCL1, DYRK3, CBX3, NCBP1, AXIN2, VGLL1, USF2, CYP1B1, WNT4, HOXA7, SIRPB1, FTH1, GP1BA, RPS6KA6, VCAN, HMGB1, MLF2

Column: DataSheet_1.xlsx-Supplementary_file_1-Unnamed_464
Caption: R-packages limma (28) and clusterProfiler (29) respectively. The gene set libraries for GSEA ( **Supplementary File 1**)  Gene set library for GSEA  Click here for additional data file
Genes (28): DYRK2, DMAP1, USF1, HSPA8, KDM5A, AXIN1, ALX1, SOX9, UIMC1, ZHX3, MACROH2A2, GMEB1, FOXC1, AGPAT2, CXCL1, NKX2-6, CAV1, ECT2, HEBP2, NME2, BMP4, PODN, POU1F1, NKX2-5, CREB5, MAPK8, USP22, RPS6KB1

Column: DataSheet_1.xlsx-Supplementary_file_1-Unnamed_465
Caption: R-packages limma (28) and clusterProfiler (29) respectively. The gene set libraries for GSEA ( **Supplementary File 1**)  Gene set library for GSEA  Click here for additional data file
Genes (28): CDK11B, AXIN2, SYNGR1, SUPT3H, GCM1, FOXD3, RPS6KA1, ERCC5, MLX, SOX7, LAMB2, HCK, ZNF136, ILK, NCSTN, SMURF1, RDX, PLD1, IL6, TAF1, AGPAT2, CASP1, SUPT4H1, GMEB2, HOXA5, MSX2, KLHL11, HMGA2

Column: DataSheet_1.xlsx-Supplementary_file_1-Unnamed_466
Caption: R-packages limma (28) and clusterProfiler (29) respectively. The gene set libraries for GSEA ( **Supplementary File 1**)  Gene set library for GSEA  Click here for additional data file
Genes (28): ERCC2, FOXD2, BRCA2, PPP2R5C, MT3, PLD1, PHB2, HK3, TGIF2, NKX2-5, RNF111, TRPM4, TCF7L2, ADGRE3, IL17A, AXIN2, CD38, BFAR, BTG1, RPS6KA3, KLHL13, CDK11A, LAMB1, CHD8, SEC16B, RCN1, DDX5, NR5A2

Column: DataSheet_1.xlsx-Supplementary_file_1-Unnamed_467
Caption: R-packages limma (28) and clusterProfiler (29) respectively. The gene set libraries for GSEA ( **Supplementary File 1**)  Gene set library for GSEA  Click here for additional data file
Genes (28): TAF9B, PEX2, HK3, RPS6KA2, CKS1B, TNS2, CHRDL1, CD34, ZGPAT, IFNLR1, LIMD1, ERCC3, H3C15, TSPAN7, NCOA1, LMTK2, PROK2, NR1I2, SIRPB1, H3-3A, RBM38, DPP7, MMP9, TOX4, MAN2B1, MT3, HMGA1, ICE2

Column: DataSheet_1.xlsx-Supplementary_file_1-Unnamed_468
Caption: R-packages limma (28) and clusterProfiler (29) respectively. The gene set libraries for GSEA ( **Supplementary File 1**)  Gene set library for GSEA  Click here for additional data file
Genes (26): SNX6, ADGRE5, TOX3, MAPK3, ICE1, HOXA5, ST18, PJA1, PAPPA2, TGFBR1, S100B, NCOA6, IL11, SMAD3, HEBP2, TESC, SBNO1, CTBP2, MT3, TSLIG3A, HMGB2, CXCL6, TAF9, PLAT, BMP7, ZNF350

Column: DataSheet_1.xlsx-Supplementary_file_1-Unnamed_469
Caption: R-packages limma (28) and clusterProfiler (29) respectively. The gene set libraries for GSEA ( **Supplementary File 1**)  Gene set library for GSEA  Click here for additional data file
Genes (29): PJA2, SPRY2, SYNGR1, OPRM1, RAI1, SBNO2, BPTF, MESP1, STOML2, TOX2, NFATC2, FOXD1, DDIT3, ADIPOQ, DAPK3, KIT, DCN, TGFBR2, DUX1, TGFBR1, TAF9B, IL4, JUND, CXCL5, RHOA, CDC50A, PTK2B, DAPP1, CTBP1

Column: DataSheet_1.xlsx-Supplementary_file_1-Unnamed_470
Caption: R-packages limma (28) and clusterProfiler (29) respectively. The gene set libraries for GSEA ( **Supplementary File 1**)  Gene set library for GSEA  Click here for additional data file
Genes (28): PLAUR, FGR, TRIAP1, EDN1, IL3, TGM1, TAF8, ZNF780B, HNRNPA2B1, SIRPB1, PRMT6, WNT11, NFATC1, UBA7, NCOA7, PEX5, SSTR1, NEDD4L, TGFBR2, ZNF804A, ZNF143, PLK5, MAPK1, SREBF2, ADGRE3, IRF1, PRDM16, HINT1

Column: DataSheet_1.xlsx-Supplementary_file_1-Unnamed_471
Caption: R-packages limma (28) and clusterProfiler (29) respectively. The gene set libraries for GSEA ( **Supplementary File 1**)  Gene set library for GSEA  Click here for additional data file
Genes (27): ENO1, LAMC1, BMP4, GPLD1, HEBP2, CAMK2G, AKAP17A, FGR, CALR, EDN2, DPP7, SPOPL, GOLPH3, CD27, IL2, LELP1, LTF, SUZ12, FSHB, PAX6, TGIF1, GLRX2, IL3, SSTR2, ERCC6, ERBB4, CANX

Column: DataSheet_1.xlsx-Supplementary_file_1-Unnamed_472
Caption: R-packages limma (28) and clusterProfiler (29) respectively. The gene set libraries for GSEA ( **Supplementary File 1**)  Gene set library for GSEA  Click here for additional data file
Genes (29): FZD5, BRAF, PROZ, WNT10B, TGM5, SMAD2, LTBR, ADGRE5, TAF7, HLTF, WARS1, MAPK6, SSRP1, BLMH, IL17F, SYNGR1, LTK, PSEN1, WNT16, ELF3, SPTY2D1, NRIP1, GLB1, ELK3, IL18, ZNF780A, HMGA1, PRMT2, IL2

Column: DataSheet_1.xlsx-Supplementary_file_1-Unnamed_473
Caption: R-packages limma (28) and clusterProfiler (29) respectively. The gene set libraries for GSEA ( **Supplementary File 1**)  Gene set library for GSEA  Click here for additional data file
Genes (29): IRAK1, TAF6, DAP, SAA1, PAX3, METTL3, SBF1, ZNF382, THAP1, ELK4, SSTR3, IL10, CALB1, SPRY2, PRKCI, IL5, BMP4, ZHX1, ZNF875, ETS1, JARID2, CDC50A, MLX, MAPK4, PSMD11, CAT, SMAD4, SIX1, ADGRE3

Column: DataSheet_1.xlsx-Supplementary_file_1-Unnamed_474
Caption: R-packages limma (28) and clusterProfiler (29) respectively. The gene set libraries for GSEA ( **Supplementary File 1**)  Gene set library for GSEA  Click here for additional data file
Genes (28): DPP7, PLK1, S100P, PRDX5, BMP2, IL7, PSMD10, EDN3, IL4, RBMX, DUX4, CD40LG, SSTR4, ARID5A, OTX2, PAX2, PROX1, SERPINF2, ZHX2, TAF1, LTF, THBS1, TMEM208, TEAD1, TGM3, NFIL3, PLAUR, ACVRL1

Column: DataSheet_1.xlsx-Supplementary_file_1-Unnamed_475
Caption: R-packages limma (28) and clusterProfiler (29) respectively. The gene set libraries for GSEA ( **Supplementary File 1**)  Gene set library for GSEA  Click here for additional data file
Genes (28): NCKAP1L, PARP9, ADGRE5, ZNF585A, PTX3, BMP7, IL6, MYOD1, MYCBP, INO80, IL15, ARID5B, FGR, RGMA, IL17C, WNT1, HSPD1, FGA, KAT2B, SFPQ, NFKBIA, SOX18, PSMD13, TAF5, PTHLH, ZNF347, LTK, ETS2

Column: DataSheet_1.xlsx-Supplementary_file_1-Unnamed_476
Caption: R-packages limma (28) and clusterProfiler (29) respectively. The gene set libraries for GSEA ( **Supplementary File 1**)  Gene set library for GSEA  Click here for additional data file
Genes (28): CIC, MT3, BMP4, TAF4, GLB1, NR1D1, WNT4, KAT2A, PLK3, MBTPS1, REST, THBS1, FSHB, ESR1, MYDGF, CDC50A, VGLL1, PSMD12, DYNLT1, CD44, FER, JUNB, ZNF585B, VEGFA, INS, IFNG, H3C15, SSTR5

Column: DataSheet_1.xlsx-Supplementary_file_1-Unnamed_477
Caption: R-packages limma (28) and clusterProfiler (29) respectively. The gene set libraries for GSEA ( **Supplementary File 1**)  Gene set library for GSEA  Click here for additional data file
Genes (27): PLAUR, LAMB2, IL9, SMAD7, CAT, ARNT2, TGFBR3, NUP35, PER2, CBL, DEAF1, TAF3, YWHAH, FOXC1, IL7, GAB2, KDM5C, FGG, LTF, SUPT3H, PLK2, NR1D2, TEAD2, PSMD14, INS, PAX8, ALX1

Column: DataSheet_1.xlsx-Supplementary_file_1-Unnamed_478
Caption: R-packages limma (28) and clusterProfiler (29) respectively. The gene set libraries for GSEA ( **Supplementary File 1**)  Gene set library for GSEA  Click here for additional data file
Genes (28): RGMB, ITGB1BP1, BMP2, IL22, HUNK, BRMS1, WNT16, TSLIG3B, VEGFC, FGR, ARHGDIA, CAMTA1, ATF7IP, DDX3X, SGPP2, TEAD3, TAF2, ELL3, CBL, SUPT4H1, FZD9, ZNF366, UBA7, PRMT7, S100P, CLEC12A, TAL1, SUPT5H

Column: DataSheet_1.xlsx-Supplementary_file_1-Unnamed_479
Caption: R-packages limma (28) and clusterProfiler (29) respectively. The gene set libraries for GSEA ( **Supplementary File 1**)  Gene set library for GSEA  Click here for additional data file
Genes (27): MTF2, IL6, RPS6KB2, CLN3, FOSL2, PTX3, GLB1, UBA6, CAMTA2, PER1, NR5A2, PRMT6, BMP5, POU1F1, GSK3B, KRAS, MVP, LAMB1, LIF, ZNF345, ESR2, BRCA2, ACOX2, BIN1, PHF12, FLCN, HLF

Column: DataSheet_1.xlsx-Supplementary_file_1-Unnamed_480
Caption: R-packages limma (28) and clusterProfiler (29) respectively. The gene set libraries for GSEA ( **Supplementary File 1**)  Gene set library for GSEA  Click here for additional data file
Genes (27): IL20, RARA, NR5A1, CLK3, THRB, POU6F1, TEAD4, GSK3A, SUZ12, DYNLT1, CAND1, IRF1, CDK5R1, MAPK8, NR4A3, NUP107, SKIC8, TAF15, VEGFD, BCL9L, TNFAIP1, IFNG, LIMD1, CAT, VGF, PPT1, GRM4

Column: DataSheet_1.xlsx-Supplementary_file_1-Unnamed_481
Caption: R-packages limma (28) and clusterProfiler (29) respectively. The gene set libraries for GSEA ( **Supplementary File 1**)  Gene set library for GSEA  Click here for additional data file
Genes (26): UBE2Q2, POLDIP3, MAPK1, SBNO1, ZNF341, PRMT9, TFAP4, PRKD1, RBM26, AMTN, CHD8, DDX17, NR4A2, RPS6KA1, RASA1, EAPP, RHOG, PAX2, VDR, PHF19, CD46, FANK1, S100P, LTF, CLK2, TRAT1

Column: DataSheet_1.xlsx-Supplementary_file_1-Unnamed_482
Caption: R-packages limma (28) and clusterProfiler (29) respectively. The gene set libraries for GSEA ( **Supplementary File 1**)  Gene set library for GSEA  Click here for additional data file
Genes (27): VCAN, PTX3, BMPR1B, SBNO2, THRA, ARID1A, CBY1, RBM27, GUSB, CLEC12A, GAS6, CDKN2A, LURAP1, RPS6KA3, CYCS, LTF, PHB2, DCP2, TOX2, IL21, ZEB1, LONRF2, PRMT8, HOXB4, ZFHX3, BMP4, TYK2

Column: DataSheet_1.xlsx-Supplementary_file_1-Unnamed_483
Caption: R-packages limma (28) and clusterProfiler (29) respectively. The gene set libraries for GSEA ( **Supplementary File 1**)  Gene set library for GSEA  Click here for additional data file
Genes (25): HOXB3, PSMD10, RET, ANKUB1, OSMR, HMGB2, DLG1, PSRC1, BMP2, BMP4, YBX1, GSK3B, DDX25, ECD, DYNLT1, MVP, PRMT3, KLHL6, EIF5B, B4GALT7, SIX4, TRIO, HINT1, NR1H3, NCOR1
